Source: Rummagene, which extracts columns of genes from supplementary tables. Genes are given as human symbols even where the study used another organism, and not in the table's order.

Genes (111): LRRC37A3, RNASET2, EIF2AK3, CD70, MIB2, DISP1, TMEM141, HPD, TSPAN12, POU5F1, ZCCHC24, PFKL, SLC7A5, BEAN1, ZKSCAN7, CFAP410, SHANK2, TMEM106A, LRATD2, TMEM120A, FSBP, FNDC10, PREX2, CEP43, C4orf33, IFI27, GLUD1, CYP24A1, LRRC41, CCDC149, SMAD9, TANC2, JAG1, CACNA2D3, TTC23, SUSD4, NEK6, ESYT2, PHKA2, NETO2, KIAA1671, SEC61G, PIGF, ZFAND2A, WFDC3, CLDN20, PNRC1, UBALD1, CLASP1, NEK1, CPA6, TNFSF9, ZNF320, CREBRF, SH3TC1, ACKR3, TNRC6B, DPY19L4, AUH, NPBWR1, KLRG2, IL23R, PHAX, TUB, RIMOC1, FBXW5, UGT1A1, PFKP, OGFR, ANXA4, BCL6, RTL6, APOL1, PDE6D, OXR1, MORN4, ACO1, ENPP3, ZBTB47, ANO6, PDHB, PIGP, ENDOV, GORASP2, BNIP3, ADRA1B, NEDD9, ABCC2, B9D2, RNF149, AGT, SSC4D, WDR72, RUSF1, REEP5, C2CD3, DNAJC12, JCAD, FABP3, TMEM47, JRK, HPN, UBE2D2, ROPN1L, GALNT14, ZNF808, BET1, TNFRSF19, BIVM, PLEKHM3, MEX3B
Column: mmc1.xlsx-Supplemental_table_2-Nearest_gene_up-reg_in_RCC
Caption: Supplementary material 1

Paper: PMC6441874
